Source: Rummagene, which extracts columns of genes from supplementary tables. Genes are given as human symbols even where the study used another organism, and not in the table's order.

Genes (6): HERC4, FBXW7, HUWE1, ARIH2, ARIH1, HECTD1
Column: 41467_2024_49315_MOESM4_ESM.xlsx-Supple-Figure5-5a

Paper: PMC11166998
